Paper: PMC7403387
Gene lists read by software from the paper's tables and supplementary files (Rummagene). Names were converted to human gene symbols, whatever the organism studied; row order is not kept.

Column: 41467_2020_17638_MOESM4_ESM.xlsx-Table_S2-Gene_Name
Caption: are highly correlate to the temporal information in many cases (Fig. 3, Supplementary Data **2**)  Supplementary Data 2
Genes (18): ARCN1 ATP6V1H C1QBP CALML5 CD9 ESYT2 FLNA FLNC HSPA4 HSPA8 ITGA3 ITGB1 NCAM1 RAB11A RAB5C RACK1 SLC3A2 STAT1

Column: 41467_2020_17638_MOESM3_ESM.xlsx-Table_S1-GeneName
Caption: than 70 proteins are previously implicated in virus infection (Fig. 2a and Supplementary Data **1**)  Supplementary Data 1
Genes (445): A2M A2ML1 ABCB4 ABCC1 ABCC4 ACAA2 ACACA ACACB ACAD9 ACADM ACADSB ACLY ACTA1 ACTB ACTN4 ADGRF5 ADH5 AFF2 AHCY AHNAK AHSG AK2 ALDH2 ALDH9A1 ALDOA ALDOC ALOX12B ANO10 ANXA2 ANXA4 ANXA5 AP2B1 AP2M1 APOA1 AQP1 ARCN1 ARF4 ARG1 ARHGDIA ARPC1B ASPRV1 ATL3 ATP1A1 ATP2B1 ATP5F1A ATP5F1B ATP5F1C ATP5MK ATP5PO ATP6V1G2 ATP6V1H AZGP1 B2M BASP1 BCAP31 BDH2 BLMH BLVRA BPNT1 BZW2 C12orf75 C1QBP C3 CALML5 CALR CAMK2D CAMTA2 CAND1 CAP1 CAPG CAPN1 CAPZA1 CAPZB CASP14 CAT CBR1 CCDC54 CCT2 CCT3 CCT4 CCT5 CCT6A CCT8 CD81 CD9 CDC42 CDSN CEP152 CHD3 CISD1 CISD2 CKAP4 CLU COL4A1 COPA COPB1 COPZ1 CORO1B COX4I1 COX5A COX8A CPSF6 CRB1 CS CTH CTSA CTSB CTSH DAD1 DCD DDOST DDX17 DDX39A DDX39B DDX3Y DECR1 DHCR7 DHX30 DHX40 DHX9 DLD DMD DPYSL3 DSC1 DSC3 DSG1 DSP DYNC1H1 ECHS1 EEF1A2 EEF1B2 EEF1E1 EEF1G EFCC1 EIF1AY EIF2A EIF3D EIF4A1 EIF5A2 ELOC ENO3 EPB41L2 ERICH3 ERLIN2 ERO1B ERP29 ESYT2 ETFA ETFB ETNPPL EVPL EZR FBL FH FLII FLNA FLNB FLNC FN1 GALNT2 GANAB GAPDH GART GLUL GMEB2 GNAI2 GNB1 GNPDA2 GOLGA4 GOLGB1 GOLT1B GOT2 GSN H1-0 H1-4 H2AC14 HACD2 HADHA HAL HAUS7 HBB HCN2 HMGB1 HMGB2 HNRNPAB HNRNPC HNRNPK HNRNPM HNRNPR HNRNPU HP HPRT1 HSD17B10 HSD17B4 HSDL2 HSP90B1 HSPA1L HSPA4 HSPA6 HSPA8 HSPA9 HSPG2 HSPH1 IARS1 IARS2 IDE IDH2 IL1RN ILF2 IMMT IMPDH2 IPO5 IPO7 IPO9 IQGAP1 ITGA3 ITGAV ITGB1 IVL KAT6A KIF14 KIF5B KPNB1 KRT1 KRT15 KRT16 KRT2 KRT24 KRT5 KRT72 KRT76 KRT9 KYAT3 LAMP1 LARS1 LCN2 LETM1 LGALS1 LMNA LRPPRC LRRC59 LUC7L3 MAGOH MARCKS MC1R MCCC1 MDH1 MGST1 MIF MLEC MRPS7 MSN MTCH2 MTHFD1 MVP MYH14 MYH9 MYO1C NACA2 NAMPT NAP1L1 NAP1L4 NASP NAXE NCAM1 NCOR1 NDUFA5 NEBL NME2 NMT1 NONO NPC2 NPEPPS NPM1 NQO1 NUCLEOLIN NUDC NUDT5 OGDH P4HB PA2G4 PARK7 PC PCCA PCCB PDCD11 PDIA6 PEBP1 PFKP PFN2 PGD PGK1 PHB2 PHGDH PITPNB PKM PKP1 PLCD1 PLEC PLS3 PNP POF1B PPA2 PPIA PPIH PPL PPM1G PRDX1 PRDX2 PRDX3 PRDX4 PRKDC PRPF19 PRX PSAP PSAT1 PSMA4 PSMA6 PSMB1 PSMB5 PSMD12 PSMD2 PSMD3 PSMD6 PTBP1 PTGES3 PTPN20 RAB11A RAB1A RAB1B RAB5C RAB7A RACK1 RAP1B RBBP6 RBBP7 RBMX RER1 RNH1 RO60 RPL10A RPL11 RPL13 RPL14 RPL18 RPL22 RPL24 RPL3 RPL30 RPL35 RPL7 RPL9 RPLP0 RPN1 RPN2 RPS14 RPS18 RPS2 RPS20 RPS21 RPS27 RPS27L RPS3 RPS3A RPS5 RPS8 RSL1D1 RTN1 RTN3 RTN4 S100A1 S100A10 S100A14 S100A9 SAMM50 SBSN SCIN SDHA SEC61A1 SEPTIN6 SEPTIN7 SERPINB12 SERPINB5 SERPINB7 SHMT2 SLC25A1 SLC25A11 SLC25A13 SLC25A5 SLC3A2 SLC5A9 SNRPD1 SNU13 SOD1 SOD2 SPCS3 SQOR SRP9 SRSF1 SRSF3 SRSF4 SRSF7 ST13 STAT1 STOM STRAP STT3A STT3B TALDO1 TARDBP TARS1 TCEA1 TCP1 TGM3 TGM5 TLN1 TMEM43 TOMM40 TPI1 TPP2 TRAF4 TRAP1 TRIM13 TSG101 TUBA1A TUBB TUBB4B TWF1 TXN2 TXNL1 U2AF2 UGP2 UQCRC2 USP14 USP3 VAT1 VDAC1 VDAC3 VPS26A WARS1 WNK4 XRCC5 YWHAE YWHAQ YWHAZ
